Paper: PMC6380893
Source: Rummagene, which extracts columns of genes from supplementary tables. Genes are given as human symbols even where the study used another organism, and not in the table's order.

Column: main.nxml--Unnamed_0
Caption: Principal components 1 and 2 (**Table 3**)  Principal component loadings relating to gene expression in rainbow trout gill cells (RTgill-W1) at different time post exposure to seawater or different isolates of Neoparamoeba perurans. Numbers in parenthesis relate to the proportion of the variability in the dataset explained by each loadingIL1BiNOSMHC-1PCNAAG-2C3LysozymeTBETGATA3IL4-/13AIL10IL6
Genes (8): AGR2 C3 GATA3 IL10 IL1B IL6 PCNA TBX21
